Paper: PMC4446799
Source: Rummagene, which extracts columns of genes from supplementary tables. Genes are given as human symbols even where the study used another organism, and not in the table's order.

Column: 13059_2015_667_MOESM7_ESM.xlsx-Expression_breadth-Table_S4A_Expression_breadth_of_all_human_X-to-autosome_retrogenes_and_their_X-linked_progenitors
Genes (25): PRPS1, COX7B, CHM, CSTF2, XIAP, FAM50A, NXT2, RRAGB, TMEM185A, PGK1, PDHA1, TAF7L, RPL10, CETN2, TAF1, RPL36A, TKTL1, UTP14A, EIF2S3, MCTS1, KLHL13, RBMX, KIF4A, NAA10, IGBP1

Column: 13059_2015_667_MOESM7_ESM.xlsx-Expression_breadth-Unnamed_2
Genes (23): CSTF2T, NXT1, RRAGA, TMEM185B, KLHL9, RPL36AL, RPL10L, TKTL2, MCTS2, COX7B2, KIF4B, PGK2, TAF7, CETN1, PDHA2, IGBP1C, FAM50B, NAA11, TAF1L, RBMXL2, UTP14C, PRPS1L1, CHML

Column: 13059_2015_667_MOESM7_ESM.xlsx-FPKM_values-Unnamed_2
Genes (47): NAA10, TMEM185B, CHM, NXT1, CETN1, RRAGA, PDHA2, RBMXL2, RBMX, COX7B2, XIAP, KIF4B, KLHL9, FAM50A, RPL10, CSTF2T, MCTS1, TAF7, PRPS1L1, RPL10L, TKTL2, TAF1L, FAM50B, MCTS2, KIF4A, CHML, TAF1, NXT2, RPL36AL, CSTF2, TMEM185A, RRAGB, PDHA1, COX7B, PGK1, NAA11, IGBP1C, TAF7L, TKTL1, KLHL13, PGK2, RPL36A, UTP14C, CETN2, IGBP1, UTP14A, PRPS1
